Gene lists read by software from the paper's tables and supplementary files (Rummagene). Names were converted to human gene symbols, whatever the organism studied; row order is not kept.

Genes (11): COL4A1, SPTLC1, GAPDH, COL7A1, CERS4, IL1RN, COL1A1, COL3A1, SMPD1, FLG, CERS2
Column: etm-26-05-12211.nxml--Primers
Caption: sec at 95˚C and 30 sec at 60˚C. The primer sequences are indicated in **Table I**  Sequences of the primers used for reverse transcription-quantitative PCRIL-1αIL-1βIL-1RNFLGSPTLC1SMPD1CERS2CERS4COL1A1COL3A1COL4A1COL7A1MMP-1HAS-2GAPDH

Paper: PMC10570761
